Gene lists read by software from the paper's tables and supplementary files (Rummagene). Names were converted to human gene symbols, whatever the organism studied; row order is not kept.

Genes (12): H2AJ, PTGER1, SERPINB7, PKD1L1, KRTAP2-3, RGN, HSPB6, PLCD1, IQCK, ADAP2, KBTBD8, PEG10
Column: ncomms14995-s4.xlsx-DownProliferation-Gene_Symbol
Caption: Supplementary Data 3Differentially expressed genes for sh-H2AFJ versus sh-NoTarget

Genes (19): PPFIBP2, PIK3C2A, CXCL1, SERPINA9, SLC11A2, LRP5, BIRC3, NPPB, CLDN11, SLC7A2, PAPPA, SOD2, LRIG1, NFKBIZ, IL1B, ANKRD10, CCL20, HSD11B1, ZC3H12A
Column: ncomms14995-s4.xlsx-UpProliferation-Gene_Symbol
Caption: Supplementary Data 3Differentially expressed genes for sh-H2AFJ versus sh-NoTarget

Genes (162): COLEC12, ATL1, RORC, HFE, RPS6KA2, RPS26, COL4A6, KIF20A, RGS18, DCHS1, COL6A2, EFNA4, TRABD2A, FGL2, HMMR, DENND2B, HLA-A, MYPN, EML1, UQCC1, CYP4V2, KCNK12, SLIT2, SUMF1, SLC2A6, MAPK10, LRBA, NPTX1, C1QTNF1, CA8, SOCS1, HBG2, HSD11B1, CCL2, HBE1, CEP152, NQO1, OAS2, FBLN1, DNAJA1, PYCARD, SLC9A8, ZNFX1, PAQR8, PYROXD2, EXOC1, C1S, SLC11A2, MGLL, AMPD3, SLC22A4, APCDD1, CA12, SLC14A1, HLA-B, RIPOR3, KRTAP1-1, WDSUB1, FTH1, TMEM52B, UBE2C, NOC4L, DNAJC5, HSD17B2, FAM117B, SELENOT, ASB6, TOP6BL, MOXD1, IFITM1, DBT, TM4SF4, CTSK, STEAP3, FAM151B, SLC38A11, PKD1L1, PIEZO2, TBC1D32, CCDC3, CDCA2, HPCAL1, ACOT7, FNDC5, FCMR, CXCL1, P2RX6, IL12A, CXCL10, OCRL, HGF, TNFRSF1B, SLC25A37, PSMB8, RTTN, HLA-C, ERAP1, TYMP, IFI44, SS18, TEX11, ABI3BP, SNTA1, PLTP, MACROH2A2, TDO2, H2AJ, SCG2, ADCY3, GBP2, MFAP2, KRTAP1-3, GRK5, PLAAT4, TFAP2C, RBKS, IQCK, KBTBD8, AURKA, ACSL4, RAE1, CYP26B1, SCLT1, TRIM65, TRIM14, ALDH3B1, MASP1, KRTAP1-5, SQOR, CTSA, SYCP3, DPP6, RBMS3, TTK, CCL13, WDR47, HSPA2, MYBL1, TNS3, IFI35, MECOM, MSX2, SOD2, SHISAL1, IL1B, ZC3H12A, IGFBP1, VCAM1, BID, POGLUT3, DNPEP, HBG1, TMEM164, COL6A1, PLEKHG4, P2RX4, BTN3A2, SLCO2B1, TALDO1, PSMB9, PLA2G4C, COL17A1
Column: ncomms14995-s4.xlsx-DownSenescence-Gene_Symbol
Caption: Supplementary Data 3Differentially expressed genes for sh-H2AFJ versus sh-NoTarget

Genes (81): NACA2, SGK1, MT1E, MAMDC2, CITED4, LCLAT1, FNBP1L, SEL1L3, PTPRJ, PIK3C2A, LCE2B, CRYAB, OCIAD2, BACE2, CKMT1A, ANKRD37, BGN, GABBR2, MYO5A, KIAA1549L, DCAF12, LCE2D, LRRC1, EFEMP1, TXNIP, LBH, CMTM3, PCDHB2, DENND11, SEMA7A, MSRB3, ELMOD1, CNOT3, HYAL3, RAB3IL1, SINHCAF, CDCP1, NLRP12, RALGAPA1, DUSP23, RAB5B, CST6, TEAD4, YWHAE, SEMA6A, SLC2A3, ATXN1L, SUGCT, RPL41, ZDHHC17, CXADR, SLC29A1, CD59, ZNF503, TSPAN13, DCBLD2, FOXN3, MYO10, ESAM, PRR5L, PANK3, DPYSL4, DHRS2, WASL, BCAR3, CDH11, ENPP4, LPP, RNF38, FAM222B, TRAK1, ZNF256, EPB41L3, TSLIG3C, LCE2C, NAV2, NCOA3, PARD6G, CAPG, UBR5, CRTC3
Column: ncomms14995-s4.xlsx-UpSenescence-Gene_Symbol
Caption: Supplementary Data 3Differentially expressed genes for sh-H2AFJ versus sh-NoTarget

Genes (337): HLA-F, CHST2, CDKN2B, FRMD6, SEZ6L2, PLS1, MTHFD2L, RGS4, H4C14, HLA-C, MAMDC2, G0S2, ZFHX2, PPFIBP2, RUNX1, VEGFA, ST3GAL6, SLC2A6, SPINT2, OAS1, H2AC6, IRAK3, ANKRD1, ZFP91, DDIT3, MYO5B, LRRC17, MARCHF3, GK5, ALDH1A3, TAF1D, CPA3, HECW2, IFIT3, FOXE1, KRT34, BCL11A, NUAK1, IL1A, NBPF14, THBS2, CFB, SHFL, SP110, EIF2AK2, NTM, ADAMTS6, ENC1, ICAM1, ASPHD2, RHOJ, LRIG1, NFKBIA, NCOA7, CCNL1, TRAF1, NPPB, SIK1, CTH, RIGI, TNFSF4, LACTB, FYN, MME, CXCL10, ANGPTL4, DCUN1D3, CAMK2D, HSD17B8, LMCD1, RSAD2, GMPR, RNF150, ACTA2, PSMB8, KLF4, GADD45B, SCG2, IGDCC4, CDCP1, CHRNA1, IL1B, CD34, PCLO, UBE2H, VDR, PNMA2, TCIM, USP18, FMOD, BATF2, NREP, IFI44, STOX2, ENO3, CXCL1, CSF2, TSC22D1, IGFBP3, AFF1, ARHGDIB, RARRES1, RELB, EPB41L3, CXCL2, RBM45, CCL2, CMKLR2, FOSB, HFE, NFAT5, MYC, TMEM171, ANGEL1, CYFIP2, COBLL1, LY6E, TMEM154, FN1, HSD11B1, EGR1, ISG20, SERPINA3, FRMD4A, R3HCC1L, PARP9, FOS, IL15, PTPRQ, LURAP1L, SLC43A3, IFITM1, VGLL3, JUP, LIMS3, RAB3IP, COL8A1, PLSCR1, IRF9, LRRC49, AKAP13, ACCS, TRIM69, STARD13, SLC15A3, ZC3H12A, TNFRSF9, CD83, GADD45A, MAP6, MX2, ALOX5AP, DDX60, ASNS, OASL, CCL20, CTSK, NBPF10, DHX58, IFI6, ELMOD1, C11orf96, PDLIM4, EDN1, HELZ2, ST6GALNAC5, DSP, PSMB9, OAS2, TBC1D9, GDF15, IFI44L, RCAN1, PPME1, IL34, PPP1R14A, EPSTI1, MPP4, SH3RF2, FGF2, CALD1, BLTP3A, SCG5, SLC25A25, TIMP3, ABI3BP, CPA4, GOLGA8B, HLA-A, PPP4R4, MSRB3, H2BC5, GEM, EFNB2, RORA, IFIH1, TGM2, COX7A1, SYNPO2, HBEGF, HBD, CXCL16, CASZ1, KLF5, ST3GAL5, TRIB3, H2AC20, H2AC18, ADA, IFIT2, PARP12, GBP4, RRAD, SAT1, TUFT1, PLOD2, IRF1, SRGN, EFNA1, HIVEP1, DHRS2, PPP1R3C, NGF, C3, CLDN1, RNF111, H4C8, GBP5, ZNF670, SP100, PARP10, UBC, BPGM, CTNND2, PLPP1, HSPBAP1, BST2, FBXO6, SLFN5, STAT1, PPM1K, NFKB2, STAT2, LAMB3, GCA, DEFB103B, ZFAND3, DEPDC7, SLC7A2, TNC, IL6, TYMP, VAC14, TPM1, CDH13, DNM3, IFI27, ETNK1, SLF2, HRK, POU2F2, HLA-B, TRIM55, IFNB1, B3GALT2, UBE2L6, VCAM1, SKIDA1, CHIC2, NOCT, PARP14, NUAK2, TNFAIP3, THUMPD2, STX3, GCNT2, H2AJ, XAF1, SUGCT, ISG15, IER3, LAMC2, TAGLN, SIM2, CENPV, BCHE, PAPPA, KISS1, IFI35, CA12, TOP2B, CYB5R2, COXFA4L3, IL32, MOK, HES4, STEAP1, MOB3B, LRRC2, TP53BP2, IFIT1, DYSF, NOX4, STXBP6, SHC4, RNF144B, ATF3, SOD2, INSIG1, LPXN, CREB5, CTAGE1, SERPINE1, AK4, STX11, AKAP12, GASK1B, CCDC81, NAV2, SGK1, FGD6, CITED4, AIG1, MX1, ZC3HAV1, KRTAP2-3, NFKBIZ, CIDEA, BMPER, TMEM140, INTU, TAP1, CGNL1, IRF7, TGFB2, PMEPA1, AIF1L
Column: ncomms14995-s5.xlsx-UpProlif_H2AFJ_OverExp-Gene_Symbol
Caption: Supplementary Data 4Differentially expressed genes for H2AFJ over-expression

Genes (74): CDKN3, PRSS53, LYPD1, ARHGAP28, DBNDD1, BRI3BP, FANCG, CDCA3, TFAP2C, STIM2, KCNF1, SNN, EID2B, MRGPRF, PCDH18, CCDC34, EEIG2, LPAR3, ARID2, ID2, LTBP4, ZDHHC2, SMIM43, ATXN1L, GJA3, TBX2, GCLM, NQO1, TMSB15A, NPB, CD14, P3H2, RUNX3, PDZRN3, ATL3, EYA4, CKAP2, TENT5C, CALHM2, POPDC3, SQOR, SLC4A4, IL1R1, KIF22, LGR6, NUDT11, METTL9, ZBED8, G6PD, SCARA3, SBNO2, METTL21A, IGFLR1, TUBB3, PTGER2, PLAC9, BAHD1, PTGER1, RASSF2, CORO2A, NT5DC2, CDC25B, CENPM, MZT2A, TMX4, KLHL13, SPATA7, TMSB15B, FOXF2, INSC, ANO4, CLMP, TXNDC12, RBPMS2
Column: ncomms14995-s5.xlsx-DownProlif_H2AFJ_OverExp-Gene_Symbol
Caption: Supplementary Data 4Differentially expressed genes for H2AFJ over-expression

Genes (114): TPM1, CAVIN4, ESM1, SAA2, BACE2, OAS1, TNFAIP3, CXADR, MFAP5, SPRR2F, POSTN, ALOX5AP, COL4A2, LAMB3, DSP, TOP2B, SPRR2D, CHST2, NPPB, CXCR4, SGK1, SLC25A37, C3, SLC25A24, CCL3, TRIML2, SLC25A23, PMEPA1, CCL20, OSBPL6, ST6GALNAC5, AOPEP, CPA3, TENM4, CLDN11, PODXL, FMOD, GARIN1B, NUAK1, RBM45, CREG1, SMCO4, C5orf46, CDH10, FAP, SCG5, CPE, HLA-F, SLC7A14, PAPPA, PDZK1IP1, TGM2, BST2, COL4A1, RGS4, MAP6, THBS2, ZC3H12A, RHOJ, AKAP12, PPP1R13L, TIMP3, CA8, DLG1, SHTN1, CDH13, CXCL1, TGFA, DIPK2A, NOX4, TNS1, CCL3L1, PHLDB2, SPRR2A, MOK, NREP, FOXE1, PNMA2, SAA1, SERPINA3, F2RL1, KLK1, IL1B, CYB5R2, CDH11, CXCL2, RFPL4A, TAGLN, ZPLD1, EPSTI1, CXCL6, SRGN, SERPINA9, CCL3L3, FN1, ADAM19, SH3RF2, CYP4B1, ARHGDIB, IL1A, ADA, LCE3A, GREM1, GFPT2, KISS1, ANXA8, ABI3BP, PCDH7, SLC7A2, MRGPRX3, MAFF, KRT18, ENC1, COL8A1
Column: ncomms14995-s5.xlsx-UpSEN_H2AFJ_OverExp-Gene_Symbol
Caption: Supplementary Data 4Differentially expressed genes for H2AFJ over-expression

Genes (58): ST6GALNAC5, TEK, FCMR, SPRR2A, FGF9, CCL3L3, COL8A1, STEAP3, FMOD, SAA1, TRIM55, RFPL4A, TCF21, AVEN, TM7SF2, MRGPRF, EFEMP1, SQOR, SLITRK5, IFFO1, MICA, ADIRF, NSG1, TSPAN5, CCL3, ADAMTS8, NCKAP5, EDNRA, TGFA, SLN, PDGFRA, CNKSR3, QSOX1, MAN1C1, AVPI1, ESM1, SEMA3A, SERPINA9, GOLGA8B, CCL3L1, GGH, ANGPTL2, BDKRB1, IL12A, SLIT2, SHTN1, MMP7, GAS7, ZNF415, CTSC, VCAM1, RSPH3, CXADR, HS6ST1, VWA5A, ZC3H12B, TMEM35A, SFRP1
Column: ncomms14995-s5.xlsx-DownSEN_H2AFJ_OverExp-Gene_Symbol
Caption: Supplementary Data 4Differentially expressed genes for H2AFJ over-expression

Genes (1713): COX14, PGM2L1, ZNF586, SLC25A20, HOXB2, GFRA1, REEP2, ARFGEF3, ACAD11, ZCWPW1, AQP7, FKBP9, SGCD, MFN1, CD1C, FTH1, RBBP6, IFIT3, PIDD1, CLN8, RTN1, SIRT7, SLCO2B1, SQSTM1, NBPF1, FNDC5, SLC41A3, SNX14, ACAA1, GASK1B, TAF6, IFT38, ANAPC16, ZNF638, RPL22, ZNF37A, CPA4, HCST, ERGIC3, ATRAID, GIT2, ACOT11, HK2, ATP2C1, NEMF, ZNF32, RNASET2, HSP90AA1, OR11H2, BID, BFSP1, RGL1, APP, EHF, SNRPN, ITGB1, TCTN1, KAZN, WDR89, PLEKHH2, RRBP1, SIDT2, CDNF, DIO2, CXCL10, GAMT, LTBP3, MOGS, FBXO7, TP53I11, SLFN5, L3MBTL1, BDKRB2, CCL3, ZFP36, WDR45, SLC44A3, IL33, DAAM1, SPRN, MAP1LC3A, OPN3, ERGIC1, NR3C2, TGFBR2, C1orf53, SDAD1, GDPD2, ALOX5AP, SMARCD3, SNAP23, SNU13, PAQR7, PLEKHA6, MST1, SIK1, TMOD1, DEPDC7, MAP9, NBPF14, PPP4R2, TMBIM4, ABCG1, IPPK, DNAJB6, ATP6AP2, SDC4, IFNE, CMKLR2, SLC27A5, PODN, RNF187, MSI2, QSOX1, N4BP2L2, USP30, EBF4, NOL4, RPL13, C17orf75, ZNF219, GATD1, ZMYND8, ELAPOR1, SPG21, CADM1, SUMF1, WBP2, NUDT18, ZNF404, TMEM150A, PLAGL1, COL24A1, TSPYL2, FRYL, CEP19, GINM1, PKIG, H3C4, ARID4B, GPANK1, TNFRSF10B, ATRX, ITPRIPL2, KRT34, AK3, KRTAP20-2, RALGDS, CRCP, SPIN2B, PLXNA3, HLCS, NPAS1, RGPD8, TEDDM1, CCDC51, PLEKHB2, PRR5L, IL11RA, CREBRF, CIDEC, CMTM7, VSX2, CASP8, COL8A1, MIF4GD, MPLKIP, TNFSF13B, FKRP, OR4M2, TSC22D1, BCR, ABCA3, PARD6A, EEF1A2, CLCN5, ASH1L, HDLBP, LRRC2, LEP, RNASEK, CMTM4, GLRX, ARHGEF37, MAP1LC3B, RHOQ, SRPK2, AHI1, HINFP, H2AC25, AKR1C4, SMPD2, AKIRIN1, WNT5A, EIF4H, C1QTNF1, CLEC3B, FAM43A, SHANK2, CCNQ, TSPAN6, VCAM1, IL12A, SMAD1, GBA1, MBNL2, TMED4, SELENOW, EIF3F, SLC30A1, ACSS2, HEG1, IL6, PAMR1, SUGCT, BIRC3, COQ8A, FGL2, SLC2A11, TAGLN, PDZK1IP1, TES, KRTAP2-1, APOD, FAM117B, HYAL3, KYNU, RABL2B, PGK1, MGLL, SPACA9, DDHD2, AP1S1, MGARP, CA8, ANGPT1, KRTAP7-1, FAM76A, COL22A1, SLC22A4, LDAF1, SMIM11, FBXO15, BRSK2, HRK, CFAP77, MMP3, REEP6, RAB24, PLA2G4C, TRIM73, MYDGF, GAS1, NKIRAS2, SUSD6, HSD17B1, BEX3, BMP7, RNF170, CCDC80, SUCO, ACY1, PDXDC1, H4C14, CNPY3, COMT, TMEM59L, GET1, UBTFL1, MAP7, SLC3A2, EXOC1, LCE2C, PAM, MMP7, HBD, B4GALT4, CPEB4, EIF5A2, TMEM35A, EPSTI1, ZBTB8A, ARHGEF28, SDF4, SLC25A4, SYT1, NUAK2, CFAP36, HTR1E, GCAT, DKK3, PVR, AHDC1, PMEPA1, ELOVL3, LMTK1, MRPL34, RAB2B, H2BC5, RYBP, TRAPPC6A, ELMOD1, RGCC, NUDT14, PSAP, GPR63, REX1BD, CRIM1, ARFRP1, STAT1, COL17A1, NOMO3, YBEY, MRAS, COX7A1, LBH, CSGALNACT2, ATP7B, SKP2, APLP1, PLXDC1, CRELD1, TNFRSF8, COA5, C10orf105, C2orf92, JAML, NMNAT1, DUSP22, MAOA, CALCOCO1, EFEMP1, MPC2, UGT2B7, FGF9, ADPRHL1, VKORC1, IQCN, AIG1, CSF1, PLAT, SGIP1, IFT22, MYO6, UPF3A, SLC18B1, CYSRT1, TUBGCP6, NCOA7, ANKRD36, FBXL15, TRIM58, ANTXR1, MPZL1, LENG1, FGD4, CREG1, GATC, KLF9, LCE2A, MAP7D3, CREB5, PDE4B, RAC1, TMEM259, MAEA, MAP1LC3C, CLDND2, RASD1, FGD6, ZNF664, MAX, TSKU, KLHL35, PPARA, TMEM35B, SPATA18, HBG1, ZFP62, SVIL, LACTB, PHC2, IKBIP, DNAJB9, IL17D, L1CAM, PINK1, ULBP2, ETFB, CHST15, DHDH, CDKL3, LAMA4, ZDHHC1, MYSM1, DPP4, OSCP1, LMCD1, FAM8A1, PPP1R3F, H1-2, NFS1, NAPB, RABAC1, FOLR3, SMAP1, ATF3, GOLGA8A, WBP1, NDP, VWA5A, MRPS21, ITM2B, IDUA, SAP18, CFAP298, TIMMDC1, IFFO1, NEK11, RETSAT, HSPA1L, COL27A1, CLSTN1, ATOSA, CPQ, CALY, MASP1, LUM, MUC2, ABHD17A, OR2T12, DLG1, CA12, SAMD14, BTG2, SLC16A4, CHMP2A, BBLN, ARMCX3, GALNT16, RNF144B, FAM174A, GFPT1, DHX58, BLOC1S2, MMP12, GSTT2, PNMA8A, CTR9, RO60, BACE2, RPL28, DST, NOTCH2, CYP26B1, LTB4R, ZNF768, TMEM255B, MME, CCDC24, DIXDC1, PHF20L1, SLC25A33, RELN, CXCL2, HM13, PSAT1, CASP3, CCDC25, ANK1, KDELR3, CYP4V2, FAXDC2, LARP1B, COX5B, LRRC23, ATG4B, CD14, IFI27, UGCG, ZRANB1, DENND6B, PRR5, MRNIP, FN1, KHDC3L, MAP6, BAMBI, BHLHE40, PDE9A, RGS11, LYRM9, TNFAIP3, CD151, DUSP10, RGS18, FOXO4, LAGE3, DNAI3, ATP6V1B1, YIF1B, BPTF, GADD45A, NDUFA7, ACP3, CYP19A1, RAPGEF2, PALM2AKAP2, ADA, ALPL, ZFYVE27, SEMA3B, UQCC1, SAMD12, PEDS1, CAV2, USE1, HSPA2, ANKRD1, ARRB1, YIPF6, NDFIP2, DNAJB12, CYSTM1, ARL4D, ARVCF, DYSF, CES2, PAK2, ZFHX2, C1S, ABHD14A, ALDOC, MPST, PI3, C5orf46, PSG5, VAC14, RBM39, ABLIM1, PRMT1, CXCL5, CFD, ZMAT3, DSEL, CSMD1, PSG1, USF2, COMMD8, MAFB, LRP5, LGALS3, LAMA2, CLDN1, KLHDC10, NSG1, ETNK1, VN1R1, MSC, PCMTD1, ERO1B, NBPF10, TMEM41A, PCBD1, DENND2B, PRUNE2, KDM6B, MOAP1, ALDOA, KIAA0319L, MAFF, TCEA2, CD58, RAI2, VRK3, ALG2, HSF1, VHL, WAPL, ZNF266, SLC43A3, PCBP4, ATF5, RXYLT1, QPCTL, PKN1, CCM2, RRM2B, CCZ1, ST3GAL6, DKK2, SPTA1, BNIP3L, MRGPRX3, NUDT9, BRF2, MPPE1, DORIP1, COG5, IDI2, IL6ST, CCL13, SESN1, CYP26A1, UCN, UHMK1, SGSM2, DCAF6, ZXDC, CAMLG, NENF, CHCT1, CEND1, SLC48A1, GCH1, GSG1, GGA3, HMGCL, GLB1, CSF2, LOXL4, CYBA, ZC3H12B, LURAP1L, SLC11A2, TMEM128, MOXD1, LRRC17, TRIM51, MYL5, TSPAN13, C7orf57, CASD1, NTM, ASPH, DGKA, CTF1, ZNF503, CASZ1, UBE2D2, RER1, PLA2R1, RASA2, KIAA1217, CFL2, HECW2, TMEM242, MCEE, CXADR, VLDLR, TMEM114, IFI6, ITIH3, HSD17B2, SKAP2, SOD2, STC2, SLC67A1, DDT, FICD, CYFIP2, FGFR1, CDPF1, TMEM217, TENM4, TAF13, SLC1A1, SNAP25, BET1, LRRC75B, ATP5F1D, TRIM5, CHST1, RBM24, OXLD1, SPACA6, DGCR6, ZNF467, ADA2, AKR1C3, LGALS3BP, SLC15A4, CHIC2, SRP19, IGIP, MSRB2, UCHL1, WASHC2C, ASTN2, CX3CL1, GNPTG, C14orf132, CDKN1A, LIF, KCNJ2, FBXO6, OTOF, DBN1, JUP, ACOT13, CBX7, SERPINI1, SEC31A, TLCD1, SINHCAF, EDEM3, TRIB1, DPP7, AIF1, RSPH3, LOC728392, AHNAK, MYLK, SLC31A2, RIOK3, DECR2, MIEN1, KRTAP2-3, LGMN, GARIN4, SLC30A5, CA9, C12orf76, PLPP5, KANK3, PRRC2B, BMP4, MTRR, GRIA3, STUB1, TEX11, TMEM53, CTC1, DEAF1, FILIP1L, HSF2BP, ANGPTL4, BRWD1, WHAMM, ITM2C, FASTK, P2RX6, FKBP2, HLA-E, SCCPDH, ADK, RGS2, HSPA4L, IGDCC4, NEIL2, RPS6KA2, H2AC8, RMDN1, SDHAF1, PEX7, TIMP2, SH3BGRL, CAMK2N1, QTMAN, PSG2, PLA2G6, SLC16A6, STXBP3, FCGBP, TIGAR, LPCAT2, TNFRSF11B, ZNHIT1, CTBS, CES4A, RBAK, MRC2, ACCS, MRPS14, SBDS, CCND2, GDF11, CYTL1, LRPAP1, ATP6V0A1, FAHD1, FAM135A, NF2, CCT7, GPX3, C17orf58, CSTPP1, PLXDC2, IL20RB, ZCCHC18, DUSP28, HS1BP3, SERPINA9, NECAB3, CXCL16, KMT2E, TLE5, TST, MYH11, RBPJ, EFNA1, H4C5, PRMT2, CYB5R1, COL4A6, MAP3K5, EPB41L4A, DEPP1, ADORA1, CHMP5, HBA1, PLTP, HLA-C, PRR36, FAM86B1, STAP2, DDB1, FYN, ACADVL, UBE2H, CAV3, ATP5MK, SLC33A2, WRAP73, VCPKMT, ZNF655, NFKBIZ, MAPK3, TM7SF2, VWCE, STAG3, RDH14, SPAG16, SAMD1, SGK1, TMEM175, CERK, FAM220A, ST7L, LIPH, KANK2, TTC29, ECH1, TMEM171, IL32, IL13RA2, IDS, PPFIBP1, RARRES2, CAMK1D, UTP25, FBXO32, ATP8B2, EEF2KMT, ITFG1, BCL6, REEP3, CD9, NINJ2, TSGA10, CAMK2D, GDF15, GADD45B, NKX3-2, RAB36, ITM2A, KLF4, RAB13, TMEM203, ACKR3, DYNC2I1, HAPLN1, MAT2B, PTPRA, NAPA, NAAA, OMA1, ANAPC2, PDLIM4, WFDC11, KCTD5, IFNAR1, SCUBE3, RESF1, SERPINE1, NFATC2IP, MARCHF9, SIRT5, ARMCX6, CSTF3, NFKBIB, ATP6AP1, GRAMD4, IFT54, SIRT4, CD28, RAPH1, CDC14B, CARD16, SIL1, ACSL4, HEATR5A, FKBP1B, TSC22D3, TMEM132A, CST4, PPFIBP2, MRPL43, EIF4E1B, TNFRSF10A, RBBP8, SYTL2, PARD6G, TP53INP1, DRAM1, CHMP2B, KRT7, IBA57, ISG15, RORA, RFTN2, PLGLB1, PPCS, FOSB, DENND5B, NCSTN, CALB2, CEP15, WTAP, GK, RAPGEF5, IVD, SLC25A37, ASPHD2, TRAK2, SEC11C, LRRK2, GABARAPL1, SIPA1L2, PRDX5, ZFP91, GGT1, EID2, PTPRR, MSMO1, CHMP1B, NPDC1, DUSP6, SYNGR3, SLN, RABGGTA, H4C8, PDPN, STOM, OGFRL1, NUS1, EPHX4, MACF1, GRIPAP1, TGIF1, HEXA, CD82, PAPPA, IL1A, SNRPG, DDA1, RRAD, TBC1D22A, LIN7B, CTSK, APBB1, TIMP3, PI4KA, PGAM1, PAFAH1B2, NPC2, KCND3, FRMD6, ASB6, ST3GAL1, TPCN1, NR2C2, H2AC18, GATD3, APLN, XCR1, KRTAP5-5, POM121, SLC43A2, GGA1, MAPRE3, P4HA2, ATP6V0A4, SPNS2, CXorf38, TMEM45A, CTSF, MIB2, TXLNG, GTF2H1, IL1B, SERPINE2, KISS1, PTRH1, OSMR, CEP85L, RIDA, AMFR, CSNK1A1, ADAM15, ISCU, CCS, PLPP1, LUC7L3, ARSB, ATP6V1C1, CASTOR1, SLA, HCN3, ACKR4, ATP1B3, ATP6V0C, MIMS2, FAM3C, TNFRSF21, ST3GAL5, RHBDL1, ARHGAP25, ZC3H12A, ZNF84, PSMC6, MACROH2A1, H3C10, NFAT5, MCOLN2, EDNRB, PDPK1, ADSS1, IRAG1, CRK, FAM177A1, TMEM134, LGR6, GCM1, SAA2, SLC35E2B, TPST1, TTLL1, SLC26A8, TSPAN1, GPR135, CCL2, PDCD2, SERPINA3, MAN2A2, TSNAX, ACSL5, MFSD6, DNAJC27, PPP1R3C, VPS41, LCE3A, HMGN5, BTLA, OGFOD3, TOB1, TVP23C, PIK3IP1, NDUFA10, SLC4A11, GRB2, KLF10, DDX17, PSTPIP2, SVEP1, LMBR1L, TRIML2, HBEGF, MAPK10, PPP1R14A, POM121C, WHR1, PTPRE, PPM1A, FAM234B, TUBG2, PRNP, QSER1, THBS1, FCGRT, STK11, SUMF2, CCPG1, FKBP14, ABI3BP, TMEM192, L3MBTL3, MPDZ, ASS1, MEF2A, KCNK12, MARCHF2, EDN1, ZNF365, ZDHHC9, ZRSR2, TNFRSF14, HIP1R, ZDHHC4, SLC7A2, SLC5A3, H2AC6, CYP4B1, RUBCN, CCDC144A, SURF1, QPCT, RECK, POLR2M, PIM1, JUNB, DPM3, RNF103, DNAJC4, WFS1, HERPUD1, SDR39U1, ITGA11, PIERCE1, MACROH2A2, TNNT2, ATMIN, EGFL7, MOK, IER3, H2BC11, FER1L5, TSPAN31, PAH, DENND1C, MYCBP, PID1, ENTPD4, ADHFE1, FAM89A, BCL2L1, CDKN2A, NDRG3, AKIP1, CNTN3, DZANK1, TANK, APOE, CDK11B, NAMPT, GAA, B9D1, PDE4DIP, DACT1, CXCL6, STX12, CXXC5, BAD, INSYN1, AKR1B1, FNBP1L, RAB29, VPS13C, SLX1B, FBXO3, ABHD11, PHYH, VAMP2, RAB6B, ACYP2, PSG11, ASAH1, ZFAND3, CLDN8, LSS, GLIS3, NRG1, MRS2, GPR68, NPPB, SLC35F3, PPIF, MCHR1, HSPA4, CCZ1B, RNF149, PRKCE, PTGES, ZGPAT, HCN4, SHC4, CCNG2, FBXO2, TMEM120B, TAFA4, SLC25A36, MXRA7, COL4A5, PNMA2, ZNF226, ERMP1, RNASE4, CRBN, UBE2D4, TMEM98, PTGES2, SLX9, CCR9, GPHN, TNFAIP6, PLAC1, CYB5D2, PRDX2, CHEK2, TOM1, DUT, MYOM1, HSD11B1, VEGFA, CITED4, FLRT3, CYP21A2, CFAP251, MICA, QKI, ATRN, CCNL2, TMEM59, GABARAPL2, THYN1, SDHC, ZP3, MT3, UBE2E2, VWF, PARM1, TSPAN10, RBM47, CT47B1, TMEM178B, ORMDL3, TMEM187, HLA-A, FAM219B, GOSR1, PRRT3, CYRIB, TERF1, KMT5A, GPER1, PLD3, SRCIN1, TRIM23, BRI3, TGFA, PTGS2, PCNX2, GMCL1, CCND1, BMP2, MANSC1, SCG5, GRK4, PRICKLE2, APPBP2, LSM6, COXFA4L3, SRP14, NFKBIA, ALOX5, CCL20, ARHGEF3, CHRNA1, FGF2, ATL1, MED19, CMBL, TMEM243, BST2, SPRR2D, ASMTL, TPM1, PDGFRL, DAB2, SIRT2, H2AJ, AGO3, AIDA, KRTAP1-1, TSPAN9, IGFBP1, DPP6, GSTA3, CLIP1, RPP25L, CYP3A7, NUPR1, SLC25A24, SLC39A9, DHRS1, COX11, FGF11, NR4A2, S100A13, TOP1MT, PANK2, CABYR, LTAP1, SCN4B, USP53, BDNF, IVNS1ABP, MGST2, KRTAP1-3, SLC35F5, CDH10, F8, ABCF1, ZNF667, ARHGAP44, NDUFAF8, HAGH, CELA3B, ANKRD36B, JAM2, KDM5B, PTPRQ, C1R, ADGRF5, PNPLA7, PCNA, IGFBP3, PTPRM, RARRES1, ING5, CELSR3, IGFBP2, SRGN, MYL9, GRIK2, ABCA2, DPAGT1, BBS4, VSIG10, HBG2, PPP2R2D, TARS3, TMEM253, TMEM178A, FBRSL1, GPHRB, HOXA5, TTC17, STRBP, COQ6, TAAR2, GOSR2, FUCA1, BABAM2, ZNF630, AXIN2, PLEKHA1, CSAD, TVP23B, STXBP1, DHRS7, BAGE5, ERP29, PSG4, C3, C19orf38, RSPH10B, HSD11B1L, STOX2, IMPA2, SPINT2, CGA, DISP1, ATF4, PORCN, EIF4E3, CDKN2B, ADRA1B, PPP4R4, CDO1, PDK2, BEX4, ZNF407, BORCS7, CYP1B1, EMC6, ZSCAN25, ICAM2, CXCL1, LRRN4CL, GNB5, AKAP12, MXI1, TMEM140, ADAMTSL4, HPS1, PMP22, C19orf12, CHURC1, LCN2, NEDD9, TAC3, YTHDC1, SPP1, TSPAN4, XKRX, CACNA2D3, SLC45A1, ACBD5, TMEM156, CCDC54, PSG6, NUAK1, ST6GALNAC2, PML, DMXL1, CFH, MEI1, RPL36A, MAN1C1, PSMC4, FMOD, PLCB4, MICALL2, RPS29, GRB7, SARAF, LEO1, IP6K2, KCNMB3, CCL3L1, FNTA, GKN2, NCK2, STARD13, TMEM129, C11orf96, TENM1, ZC3HAV1, SCRN1, PBLD, NF1, SP100, CDCP1, BCAS2, KIF1A, ENC1, GCNT4, LPIN1, PSEN1, MLLT11, BPGM, EOLA2, MT1X, FCGR3A, CEBPB, EGR2, NOTO, FAM162A, TNFRSF10D, CISD1, TBC1D9, GPR108, KIRREL1, BEX1, SNX18, FBXO9, EMC3, TMEM42, TRADD, SCAND1, NDUFAF4, LGR4, AK4, KRT17, PAG1, SPDYE3, CAST, ZNF425, CHRDL2, FAT4, KMT2C, IFI30, LAMC2, SPANXN2, SERPING1, ZNF626, SAA1, MEAK7, GLRB, PSD3, ADAMTS5, POFUT2, UBE2K, MAP1B, HPCAL1, NTN4, ARSD, DPYSL4, WLS, RHBDD2, SCG2, PLOD2, FOXQ1, SLC2A6, LIMK2, LEPR, MSRB3, CRYBB2, HLA-B, CCDC106, PLS1, SPAG4, CLIP3, MDM2, KCNIP3, TM2D1, CST3, UTP23, SOCS5, LMBRD2, BMPER, TMEM144, RPS27, ZNF761, ATAD1, GAS6, MARK4, GPR137B, LY96, SMURF2, CCL3L3, SMN1, RAB33A, TMEM185A, HGSNAT, TMEM179B, IFT20, PON2, CLCNKA, IGF2R, TXNDC5, KIT, CSGALNACT1, RCC1L, IGFBP7, OPRL1, RCN2, ATP5IF1, ADAMTS8, TUT7, RPL32, YPEL2, GALR2, ARMC10, GCC2, CXCL8, ATP6V0E1, NDRG1, AMPD3, GCHFR, AGPAT2, ALKAL1, IGFBP4, ZNF471, TLCD5, ENSA, NDN, WNT16, TDG, FBXW7, H2BC12, DHRS3, CERS5, LAMP2, SLC1A7, LOX, CHD2, THNSL2, TNFSF18, ZNF814, TDP2, SULT1A3, SOX15, SEZ6L2, DNASE1L1, GOLGA8B, PPIC, WDR81, BCL10, FEZ1, NKIRAS1, RCAN1, TBC1D23, SYNGR1, IRAK3, DNAAF9, DNAJB14, PIK3C2A, PDE5A, CST1, C15orf61, TLK2, HACD3, ABCB8, ZNF335, SYT11, PDZK1, SAT1, OSBPL2, RHOU, AOPEP, PPFIA1, TSPO, ECM2, NOMO1, ADAM9, RANGRF, SPON2, MAZ, OAS1, MAP2K3, METRNL, CD36, ABHD14B, ZNF669, TNNC1, ABL2, POU2F2, TGFB2, SH3PXD2A, CDC14C, XKR6, LETMD1, ZC3H11A, MKNK2, CAPN6, SRPX2, CLPTM1L, RFNG, SHC1, CST6, EPHA4, RHOD, CPNE7, PRRG1, PSG9, SPATA24, HLA-DPA1, KRT8, DDIT3, KRTAP1-5, OAS2, MGAT2, BAX, LRIG1, COPE, H2AC20, IL10RB, AQP11, SLC39A8, ASB16, SCD5, PDIA5, ALDH3A2, TBCC, SLC25A23, DFFA, RASGRP3, BBS2, SMG7, TCIM, PKD1L2, RBBP5, AKR1C2, LCE2D, TM4SF4, TSPAN5, SLC7A14, SERF2, CMAS, ZDHHC14, AFF1, KRT9, CALD1, NPAS4, RWDD3, BANP, NGRN, RAB40B, WNT2, LCE2B, EXOC3L1, GRN, NIPA2, RHBDF1, NXPE3, ILRUN, TDO2, RDH10, PDGFB, LAMA5, RASSF1
Column: ncomms14995-s2.xlsx-UpSEN-Gene_Symbol
Caption: Supplementary Data 1Differentially expressed genes in senescent versus proliferating cells

Paper: PMC5436145 (part 1 of 2)
